Source: Rummagene, which extracts columns of genes from supplementary tables. Genes are given as human symbols even where the study used another organism, and not in the table's order.

Genes (21): TCF4, GABRB3, SCN1A, CDKL5, FOXG1, ZEB2, SCN2A, STXBP1, SCN8A, UBE3A, KCNT1, PIGA, PCDH19, MECP2, MBD5, KCNQ2, ATP1A3, PRRT2, LGI1, SLC9A6, EHMT1
Column: jmedgenet-2015-103263.nxml--Gene
Caption: delay phenotypes without seizures or with infrequent or resolved seizures (see tables 1 and **2**)  Summary of the 71 mutation-positive casesATP1A3CDKL5EHMT1FOXG1GABRB3KCNQ2KCNT1LGI1MBD5MECP2PIGAPCDH19PRRT2SCN1ASCN2ASCN8ASLC9A6STXBP1TCF4UBE3AZEB2

Paper: PMC4862068
